Gene lists read by software from the paper's tables and supplementary files (Rummagene). Names were converted to human gene symbols, whatever the organism studied; row order is not kept.

Genes (7): CCDC82 DSPP CTBP1 KCNC3 MAP3K6 EPPK1 SP9
Column: 12864_2014_6660_MOESM4_ESM.pdf-0-Gene_name
Caption: in any other population- single nucleotide variants (SNVs) in the Turkish population (Additional file **4**)  Additional file 4: Table S2: Characterization of the 7 private SNPs. (PDF 97 KB)

Paper: PMC4236450
